Source: Rummagene, which extracts columns of genes from supplementary tables. Genes are given as human symbols even where the study used another organism, and not in the table's order.

Genes (5): ACTRT3, CCDC39, EIF4A2, ZNF639, USP16
Column: VMS3-8-917-s001.docx-2-Gene
Caption: Five Chinese beef cattle (Table **S1**)  Table S1 The information of Chinese Yellow Cattle sampleTable S2 Primer information for qPCRTable S3 Comparison of CNV overlapping CCDC39 in this study with other cattle CNV‐related studies  Click here for additional data file

Paper: PMC8959325
